Paper: PMC12331497 (part 1 of 3)
Source: Rummagene, which extracts columns of genes from supplementary tables. Genes are given as human symbols even where the study used another organism, and not in the table's order.

Column: Table1.xlsx-Sheet1-Unnamed_0
Genes (568): PCGF2, IKBKE, RPS6KB1, GATA4, SFPQ, BECN1, TGFB2, SNAI2, BMP5, PIDD1, CYP1B1, SNW1, RNF34, CASP9, CTNNA1, ZNF622, BCL2, PF4, DAPK1, CX3CL1, PPP2R1B, CD24, INHBA, ITGAV, ZMYND11, NOX1, STK3, SLC35F6, PRKCA, CASP12, DAPK2, DDIT3, TICAM2, TRIB3, MOAP1, PTPN2, POLB, DNAJC10, CHEK2, TRIM39, ENO1, AVP, MMP9, CD14, STK11, MAPK7, DDX3X, RPL11, GZMB, RHOT1, BCL2L10, STX4, PSEN1, RBCK1, DYRK2, DBH, GCLM, IL2, PDK1, TIMM50, PPARD, SHH, TAF9, PTPRC, MAPK9, FAIM, DEDD2, TAF9B, IL6R, AGTR2, GHITM, IL7, WNT4, CFLAR, CX3CR1, NKX3-1, PLSCR3, ATP2A3, TRIAP1, YWHAQ, FBXW7, HYOU1, CUL1, IL1A, S100A8, DDIAS, ABL1, IL20RA, YWHAB, SHISA5, BDNF, P2RX4, FGF10, APPL1, GNAI3, PEA15, SNAI1, TNFAIP3, DEDD, DIDO1, DAXX, RB1, PDIA3, TRIM32, DAPK3, JUN, MAGEA3, ZSWIM2, CASP2, UNC5B, FAF1, PIH1D1, USP28, MSH6, ATF4, AEN, RAF1, MADD, SRC, TFDP2, UBE4B, TRADD, ITGA6, SFRP2, GSDME, ACKR3, PPP1R15A, TNF, RFFL, SGPP1, NGFR, IL19, TGFBR1, MAP2K5, TP53, HIP1, SOD2, TMEM109, ZDHHC3, PLAUR, SEPTIN4, IFI27L2, BBC3, TIMP3, GSKIP, IFI6, LY96, NDUFA13, PINK1, HSPB1, IFNB1, BOK, POU4F2, ATP2A1, CTSC, MDM2, FGFR3, SERINC3, SCRT2, HIP1R, BCL2A1, BCL2L2, TMEM117, CSNK2A1, RRP8, CASP10, SOD1, CREB3L1, STYXL1, PHLDA3, TRAP1, NOC2L, CIDEB, BCL2L11, SCN2A, HGF, IVNS1ABP, PRKCD, RPL26, PDK2, RPS7, SLC25A5, YWHAH, ZNF205, HTT, P2RX7, PAK5, PTGIS, BDKRB2, TNFRSF12A, EIF2AK3, GPER1, CUL2, ITPR1, PSMD10, BRSK2, TNFRSF10A, GSK3B, MUL1, FAM162A, CD3E, MARCHF7, POU4F1, ERO1A, FHIT, KDM1A, RPS27L, DCC, MAP3K5, E2F1, NFATC4, KITLG, FASTK, FSTL1, CXCL12, PIK3R1, MAPK8IP1, PERP, PSME3, FAS, SFN, MPV17L, UBE2K, BAG5, MAZ, TXNDC12, GDNF, CCAR2, NR4A2, FGG, TMEM14A, ICAM1, WDR35, MLLT11, INS, CDKN2D, SST, CREB3, LGALS3, ASAH2, DAPL1, CAAP1, TGFB1, ERN2, CTTN, ATF3, SGMS1, HINT1, RTL10, SELENOS, PPM1F, RIPK1, SRPX, BCL10, FZD9, RACK1, TMEM161A, FASLG, MELK, IGF1, RPS3, HTRA2, UBB, CASP4, TFPT, BNIP3, PDCD5, MNT, G0S2, STRADB, PML, MKNK2, ATP5IF1, KRT18, OPA1, GABARAP, ELL3, BIRC6, TNFRSF1B, TRAF1, MIF, CASP8AP2, RIPK3, FYN, TERT, STK4, PTPMT1, TMBIM1, IFI16, BAD, CD38, CASP1, RET, IL1B, LCK, TP63, PDCD6, ZNF385B, SIVA1, GGCT, CD70, BLOC1S2, TRAF7, E2F2, TP53BP2, BRCA2, DAB2IP, BMP4, CRIP1, FAIM2, PELI3, FXN, FNIP2, QARS1, DNM1L, NHERF1, S100A9, YWHAG, PARK7, PRODH, MUC1, PRELID1, HIPK2, TNFRSF1A, FIS1, DELE1, CDIP1, CAV1, EYA1, NLE1, GATA1, HIF1A, NDUFS3, ITM2C, ING5, DDX47, TLR4, BNIP3L, TICAM1, ARMC10, ANXA6, NANOS3, IL33, ITGAM, GRINA, AR, RNF183, SCG2, PRKDC, PRKN, CUL3, PARP1, ERP29, SELENOK, BCAP31, JAK2, VDAC2, ERCC6, BIK, PHIP, WWOX, HMGB2, HSPA1B, RELA, PPIA, SORT1, THBS1, CUL5, GFRAL, BCL2L12, VNN1, NBN, NUPR1, AIFM1, PDPK1, SH3RF1, HRAS, HRK, DEPTOR, KRT8, PPP3CC, COA8, HERPUD1, ARRB2, IL4, TMC8, ING2, ATM, ARHGEF2, PPP1R13B, GPX1, EDA2R, UBQLN1, YBX3, SMAD3, GNAI2, GSK3A, NOG, BCL2L1, SIRT1, BTK, GSTP1, BAG3, CD28, EPO, ACVR1, INHBB, TNFRSF25, SERPINE1, CUL4A, BMF, ZC3HC1, CASP5, MSH2, PPIF, TNFRSF10B, TPD52L1, RNF186, SENP1, HIPK1, MAPK8IP2, CD74, PTTG1IP, CIB1, PPP3R1, IFI27, NOL3, EYA2, P4HB, PAK2, DDIT4, XBP1, CSF2, HIC1, CSNK2A2, FGA, CCK, MCL1, SP100, NME5, DAP3, SKIL, TPT1, FGFR1, DDX5, MLH1, BRCA1, CHAC1, HMOX1, CHCHD10, BAG6, PRDX2, DNAJA1, ACVR1B, TOPORS, NCK2, ERBB3, PYCARD, MAPK8, ACAA2, APAF1, MYBBP1A, PTH, DIABLO, YAP1, CRADD, CEBPB, YWHAE, TNFSF12, BCLAF1, SFRP1, RB1CC1, ZNF385A, MAEL, HNRNPK, ADORA1, CD5, DPF2, TP73, PRKRA, BCL2L14, FBH1, NGF, NFE2L2, CDKN1A, ERN1, AATF, PPP1CA, NACC2, AGT, PIAS4, CD44, SSTR3, DAP, BCL3, TNFRSF10C, NOS3, UACA, NMT1, TM2D1, NCK1, IFI27L1, TLR3, RHOT2, PAWR, HDAC1, URI1, CASP8, CASP3, TMEM102, PDX1, STK24, RNF41, NONO, YWHAZ, INCA1, PLAGL2, ARL6IP5, SGPL1, EYA4, CD27, STK25, LTBR, TMBIM6, FADD, MSX1, COL2A1, FEM1B, TRAF2, EYA3, HYAL2, CTH, BID, TNFSF10, JMY, PTPN1, PMAIP1, PDCD10, LRRK2, PTEN, USP47, LGALS12, TYROBP, BAX, CLU, IL12A, CYLD, PARP2, MFF, BAK1, SIAH2, TCF7L2, RTKN2, EPHA2, TFDP1, FGB, FIGNL1, EP300, AKT1, BMPR1B, HSPA1A, SYVN1, ITPRIP, UMOD, IFNG, CRH, PLEKHF1, SIAH1

Column: Table1.xlsx-Sheet1-Unnamed_1
Genes (51): IRF1, CASP1, IL18, SCAF11, TP53, GZMB, CHMP2A, CASP3, CHMP4A, NLRP3, CHMP7, NOD1, CASP9, BAK1, CHMP3, GSDMD, TNF, GSDMC, AIM2, GSDME, CASP6, PJVK, TIRAP, GPX4, IRF2, GSDMA, CASP5, PLCG1, TP63, IL1A, CASP4, NOD2, NLRP6, PYCARD, CYCS, HMGB1, NLRC4, NLRP1, BAX, GSDMB, CHMP6, CHMP4B, IL1B, ELANE, CHMP4C, NLRP7, IL6, PRKACA, CASP8, CHMP2B, NLRP2

Column: Table1.xlsx-Sheet1-Unnamed_2
Genes (87): TF, ZEB1, PROM2, SAT2, ACO1, ACSL1, ATG7, RPL8, ALOX15, VDAC2, CYBB, ATP5MC3, CISD1, DPP4, ACACA, NQO1, GLS2, ACSF2, SLC7A11, CBS, ALOX12, SAT1, AKR1C3, FTL, MAP1LC3C, PEBP1, MAP1LC3B, VDAC3, SLC40A1, HSBP1, CARS1, AIFM2, PGD, MT1G, HSPB1, PRNP, SQLE, CP, PCBP1, PHKG2, G6PD, FANCD2, ATG5, PTGS2, ACSL5, ACSL3, KEAP1, GCLC, GCLM, GSS, IREB2, ACSL4, CD44, SLC3A2, AKR1C2, NCOA4, FDFT1, ABCC1, FTH1, AKR1C1, SLC39A14, LPCAT3, ALOX5, SLC1A5, CHAC1, BACH1, TP53, HMOX1, NFS1, FADS2, SLC39A8, CS, HMGCR, ACSL6, FTMT, OTUB1, SLC11A2, NOX1, PCBP2, GPX4, STEAP3, NFE2L2, CRYAB, TFRC, EMC2, GOT1, MAP1LC3A

Column: Table1.xlsx-Sheet1-Unnamed_3
Genes (365): RRAGD, SH3BP4, ABL2, PLK3, MAP1LC3C, KEAP1, VPS13D, TRIM5, GPSM1, ATP6V1G1, TMEM59, ITPR1, DDIT3, UBA5, ATG7, DAPK2, ACER2, GFAP, VDAC1, CALCOCO2, NOD2, MFN2, PRKACA, SESN2, VPS35, SNX5, TRIM27, ZC3H12A, TRIM6, UBQLN2, ATP6V0B, ATG13, USP36, BAD, PRKAA2, TRIB3, FLCN, SESN3, VPS13C, GATA4, RMC1, USP33, ADRB2, PIP4K2B, RASIP1, SVIP, LARP1, EIF2AK4, ATP6V1H, PIK3CA, HTRA2, ULK1, CSNK2A2, PSAP, ATP13A2, HSPB8, MFSD8, CAPN1, EPM2A, PRKAG2, BNIP3, SYNPO2, KDR, STING1, RAB39B, VPS26B, PIM2, UFM1, GPR137B, PIP4K2A, EXOC4, PTPN22, DRAM2, RAB3GAP1, RUFY4, ATP6V0D2, TMEM39A, TRIML2, DEPP1, ELAPOR1, TAB2, DCN, GNAI3, PRKN, SH3GLB1, UFL1, TRIM14, STUB1, CLU, ATP6V1E2, PRKAA1, MID2, SESN1, WDR81, MET, AMBRA1, FYCO1, MCL1, PLK2, UBQLN4, PRKAG3, NUPR1, UFC1, TICAM1, KIF25, TMEM39B, MTOR, TAB3, MT3, CAPNS1, CLN3, IRGM, ATP6V1D, ATG2B, EXOC8, ORMDL3, KAT5, BECN1, KDM4A, MTCL3, WDR41, CASP1, TSC2, DAP, CASP3, WASHC1, MAPK15, EEF1A1, EXOC1, CHMP4B, ERN1, ZMPSTE24, ATP6V0A1, FEZ2, HSPA8, NRBP2, ZKSCAN3, RB1CC1, LGALS8, SLC38A9, VPS26A, TMEM150B, PIK3CB, CDK5, AUP1, C9orf72, SNX6, NOD1, CDK5R1, USP13, SMCR8, TRIM13, RPTOR, MAP1LC3B, TRIML1, UCHL1, FTH1, PIP4K2C, SNCA, EXOC7, SQSTM1, HUWE1, WDR24, LAMTOR2, FOXO3, SUPT5H, ABL1, EIF4G1, PLEKHF1, SMG1, DHRSX, IFNG, RHEB, PAFAH1B2, PRKAB1, AKT1, QSOX1, OPTN, FOXO1, RNF41, USP30, EEF1A2, PIK3C3, CTTN, ATG14, MTMR8, MTMR3, ATP6V1E1, TBK1, HERC1, TFEB, TBC1D14, DDRGK1, BAG3, BNIP3L, ERCC4, RAB8A, HSPB1, WDR6, RRAGA, OSBPL7, ATP6V0D1, FBXL2, DAPK3, CLEC16A, ATP6V0C, DAPK1, RNF152, BOK, TRIM34, WDFY3, TPCN2, FOXK1, ATP6V0E2, PRKAB2, RNF5, MAP1LC3A, TLK2, KLHL22, MTCL1, LAMP2, RAB7A, SPTLC2, SCFD1, PRKD1, TSPO, NLRP6, LAMTOR3, ATP6V0E1, ADRA1A, RALB, LAMTOR1, TP53INP1, TMEM150C, LAMTOR4, SIRT1, DRAM1, TRIM22, PHB2, DAPL1, RUBCN, PARK7, LAMP3, HTT, GPR137, EP300, ATP6V0A2, LEPR, LEP, MTDH, FBXO7, SCOC, RRAGC, POLDIP2, TSC1, PIK3R2, HIF1A, TPCN1, HMGB1, FZD5, SNRNP70, IL10, SEC22B, MAPK3, STAT3, IL4, HGF, HMOX1, LAMTOR5, HSP90AA1, ATP6V1B1, ATG2A, TOMM7, TIGAR, UVRAG, DEPDC5, PINK1, IL10RA, FOXK2, TP53INP2, MTMR9, GAPDH, ATP6V1G2, LZTS1, RRAGB, TRIM68, TEX264, IFI16, ATP6V1A, ATG5, DNM1L, GSK3A, MTMR4, ATP6V1B2, FBXW7, TBC1D25, CTSA, UBQLN1, BCL2, CISD2, MLST8, STBD1, LACRT, FEZ1, PYCARD, WAC, RETREG1, FTL, BCL2L11, RAB3GAP2, SNX32, ATM, SIRT2, LRSAM1, ATG101, CAMKK2, ROCK1, USP10, IKBKG, KAT8, CHMP4A, CPTP, MTM1, HAX1, ATP6V1C2, MTCL2, GSK3B, CDC37, GBA1, MEFV, HDAC6, MAPK8, ATF6, NPRL2, KLHL3, PJVK, NPC1, BMF, PHF23, TMEM150A, SREBF1, RIPK2, RETREG3, TRIM65, NEDD4, HTR2B, WIPI2, MAP3K7, TREM2, NCOA4, GOLGA2, PRKAG1, LAMP1, MAPT, TRIM8, TP53, TRIM21, TRIM38, EIF4G2, STK11, PIK3C2A, SPTLC1, SREBF2, ATP6V1C1, LRRK2

Column: Table1.xlsx-Sheet1-Unnamed_4
Genes (94): NLRP3, CYBB, TNFSF10, CHMP2B, GLUD1, TYK2, STAT3, CHMP7, BID, TNFRSF10B, IRF9, IFNAR1, HMGB1, CHMP1A, STAT1, MLKL, FASLG, VDAC2, CAPN1, CHMP4B, VPS4A, JAK1, TNFAIP3, IFNB1, PYCARD, SPATA2, RBCK1, SMPD1, GLUD2, TRADD, TLR3, ZBP1, STAT2, CYLD, CHMP4A, VDAC1, JAK3, PPID, HSP90AA1, STAT5B, RNF31, TNFRSF1A, SQSTM1, FTH1, EIF2AK2, CASP8, RIPK1, BIRC3, IL33, CHMP4C, TICAM1, IL1A, USP21, TRPM7, TNF, CHMP2A, TLR4, VDAC3, IL1B, AIFM1, CHMP5, PGAM5, IFNG, SHARPIN, STAT4, FADD, PPIA, PARP1, IFNGR1, BAX, CHMP6, FAS, BCL2, XIAP, CFLAR, TNFRSF10A, STAT5A, PLA2G4A, CAPN2, CASP1, STAT6, CAMK2B, DNM1L, TRAF2, TRAF5, IFNGR2, RIPK3, BIRC2, MAPK8, IFNAR2, JAK2, FTL, FAF1, ALOX15

Column: Table1.xlsx-Sheet1-Unnamed_5
Genes (19): NFE2L2, PDHB, CDKN2A, DLD, PDHA1, SLC31A1, GLS, LIAS, ATP7A, NLRP3, LIPT1, FDX1, DLAT, DLST, GCSH, ATP7B, LIPT2, MTF1, DBT

Column: Table1.xlsx-Sheet1-Unnamed_6
Genes (6): OGG1, AIFM1, HSPA1A, RNF146, ADPRS, MIF

Column: Table1.xlsx-Sheet1-Supplementary_Table_1_The_information_of_PCD_genes
Genes (33): PTK2, ROCK1, CXCL8, MTUS2, TNFSF10, CDH1, AR, MYH14, BECN1, LPAR2, PIKFYVE, MCOLN1, ATG7, MAP1LC3A, DIAPH1, AURKA, EZR, CTNNA1, ATG5, KIF2C, RUBCN, MRTFA, UVRAG, RHOA, FOXO1, MTOR, TP53, CDC42, GZMB, CYBB, PCK2, CTTN, RNF146

Column: Table1.xlsx-Sheet1-Unnamed_8
Genes (27): PRKCA, HMGB1, NOX3, MYD88, MMP9, PRTN3, ELANE, TLR2, CXCL1, CTSG, GSDMD, PRKCZ, CSF3, PADI4, MPO, CAMP, NOX1, CDK6, MMP1, CXCL8, PLA2G7, PRKCB, SLC8A1, TGFB1, NOX4, AGER, MIA

Column: Table1.xlsx-Sheet1-Unnamed_9
Genes (219): VPS33A, GGA1, GATA2, GALC, GGA2, KIT, SGSH, NPC1, CTSV, LAMTOR1, ATP6V0A2, TCIRG1, GUSB, LRRK2, RAB7A, CTSB, ATP6V0D1, HPS6, NCOA4, AP4B1, S100A13, MFSD8, CTSL, VPS4A, ATP6AP1, ABCA2, ARSA, DEF8, CD63, SQSTM1, GCC2, ACP2, ATP6V1H, ASAH1, SLC11A2, AP3B2, SPHK2, LGALS9, PIK3C3, GBA1, HSPA8, RAB3A, PLEKHM2, CTSK, PTGDR, VAMP7, NDEL1, PSAPL1, MAP1LC3A, GALNS, ATP6V0B, NAGLU, LAT, LIPA, GLA, AP1M1, SCARB2, DNASE2B, CLTC, HEXB, AP4S1, NEDD4, ATP6V0A4, M6PR, PIP4P1, FTL, SLC11A1, ARSB, RAB34, MCOLN1, AP1S2, AP1G1, PPT2, NEU1, CTSC, GLB1, RUBCNL, ZFYVE16, IDS, ABCB9, LAPTM4A, MRGPRX2, LAT2, PPT1, CLTB, GM2A, ARF1, AP3M1, CD164, AP3M2, AP1M2, CPLX2, ACP5, CTSF, LGMN, FLCN, TMEM106B, CLN5, GNPTG, HGS, LAPTM4B, PTGDS, CHGA, PLA2G15, HEXA, BLK, FERRY3, STXBP2, FER, CTNS, SORL1, SYTL4, ATP6V0A1, STXBP1, PDPK1, LAMP1, MAN2B1, SLC17A5, PLEKHM1, GAA, PIP4K2B, LAPTM5, KIF1B, PSAP, IL4, TFEB, SNAP23, GGA3, NR4A3, NAGA, AP3D1, HDAC6, HMOX1, HGSNAT, CTSG, IL13, BLOC1S1, SUMF1, AGA, AP1S1, ARSG, BORCS6, SMPD1, ATP6V0D2, MT3, VPS33B, CTSS, NPC2, PLA2G3, CLTCL1, CD300A, TPP1, MILR1, GAB2, CLTA, AP3S2, GNPTAB, BLOC1S2, KXD1, CTSW, SYK, ADGRE2, VAMP8, AP4E1, CTSH, AP4M1, NAPSA, CTSD, ATP10B, NAGPA, CD68, IDUA, CLN3, MYH9, IL13RA2, ATP6V0C, AP1B1, LYN, AP3B1, RAC2, SNAPIN, PIP4K2A, SNX16, AP3S1, FOXF1, TSLIG3A, IGF2R, DNASE2, CTSZ, ARL8B, FTH1, SPAG9, CTSO, ATP13A2, MANBA, GNS, PIK3CD, BORCS5, AP1S3, CTSE, FES, SORT1, UNC13D, CLU, PIK3CG, LAMP3, HYAL1, BTK, FUCA1, CD84, IL4R, MAP6, FGR, CBL, CLNK, LAMP2, ENTPD4, SNX4, CTSA

Column: Table1.xlsx-Sheet1-Unnamed_10
Genes (6): NFKB1, CHUK, IKBKG, CA9, RELA, IKBKB

Column: Table1.xlsx-Sheet1-Unnamed_12
Genes (34): CALR, IL1B, CXCR3, CD4, NT5E, IL17RA, CASP1, ENTPD1, ATG5, CD8A, PDIA3, IFNB1, IL1R1, EIF2AK3, LY96, PRF1, MYD88, IFNGR1, HMGB1, FOXP3, IFNA1, PIK3CA, NLRP3, IFNG, TNF, CASP8, TLR4, CD8B, HSP90AA1, IL10, IL17A, BAX, IL6, P2RX7

Column: Table1.xlsx-Sheet1-Unnamed_13
Genes (321): GDF2, PTEN, MET, MTA1, HTRA1, PIK3CA, CASP8, NTF3, CD151, BCL2L11, PDGFB, CPT1A, BCL2, PTHLH, AKT3, CXCL8, HK2, RELA, CRYAB, BST2, PLG, CEMIP, LAMC2, PAK2, PIK3R3, PYCARD, ITGB4, SRC, PLAUR, BSG, MTOR, MNX1, MUC1, TNFSF10, SFN, TP53, MAVS, MYH9, TRIM31, BMP6, CD44, SOD2, BID, MAP2K1, RAC1, NOTCH1, LMO3, E2F1, BRCA2, SIRT3, BAK1, DAPK2, SKP2, MCL1, NFE2L2, S100A4, CTNNB1, PDK4, SEMA7A, ITGB1, MMP11, PAK3, PPP2R2A, ITGB3, AFP, EGFR, CCN1, BCL2L15, MYO5A, RBL2, CPEB2, TGFB1, CCAR2, CD63, BNIP3L, CTNND1, KRAS, DAPK1, PRP4K, SESN1, LATS1, PLK1, NOX4, PDCD4, CDKN1A, HSP90B1, PPP2CA, TSG101, HRAS, CASP10, ANGPTL2, VEGFA, UBE2C, CASP6, VPS37A, SATB1, BDNF, IFI27, KDM3A, PPARG, PPP1R13B, CCN6, YWHAZ, HMCN1, RHOB, PPP2R2D, CCR7, BNIP3, CDKN3, BAG1, ADCY10, ZEB2, EGF, ILK, SP1, CSNK2A1, ARHGEF7, LAMB3, RAD9A, CALR, THBS1, EIF2AK3, CEACAM6, CASP9, MAPK8, LRP1, ITGA5, BIRC5, BIRC3, HMGA1, KDR, CCDC178, MAPK11, PIN1, ITGA2, CLU, EDIL3, CASP3, TLE5, MMP2, FASN, PBK, PLAU, PIK3R2, PTPN11, CDCP1, CCN2, FASLG, BRMS1, CEACAM5, CBL, PRKCA, TNFRSF12A, CDH1, HRC, NOTCH3, ITGAV, TLN1, NRAS, CDH2, SNAI2, DAP3, EPHA2, PRKCI, CEACAM3, CYCS, MMP9, LTF, NAT1, RIPK1, MTDH, AR, ITGA4, BCAR1, RHOG, TNFRSF10B, BCL2L1, CCND1, STK11, CEBPB, DOCK1, CAV1, SPIB, RANBP9, GLUD1, GLI2, SERPINA1, PTPN1, EDA2R, XIAP, IQGAP1, TWIST1, MMP13, PTK2B, IL6, IGF1R, MEGF11, TLE1, ZNF32, LGALS1, PARP1, IL17A, ANXA5, HGF, SLC2A1, ATF4, SHC1, MSLN, ABHD4, FGF2, GRHL2, IL1RAP, PAK4, KLF12, BAD, SIK2, ERBB2, MAPK1, TRAF2, PTGS2, YAP1, APOBEC3G, SIRT1, ABL1, SDCBP, RHOA, EPHB6, MYBBP1A, ANGPTL4, TCF7L2, PPP2R1A, ABHD2, PPP2R5A, TIMP1, RPS6KB1, HMOX1, KL, CFLAR, STAT3, PIK3R1, TLR3, MDM2, MYC, HIF1A, ETV4, CLDN1, ZNF304, ITGA8, CTTN, SPINK1, CDKN1B, INHBB, EEF2K, FAS, EZH2, PRKCQ, PIK3CG, CHEK2, ELK1, LAMA3, CXCR4, SESN3, CDKN2A, ROCK1, CDK11B, BMF, CDK11A, PTK6, NTRK1, BAX, SIRPA, SIK1, PTK2, AKT2, ANKRD13C, PHLDA2, CEACAM1, NTRK2, PDGFRB, ITGA6, BRAF, PRKACA, HAVCR2, PAK1, IGF1, COL4A2, CD36, LTB4R2, SMAD4, ZEB1, GLO1, RB1, CSPG4, AKT1, PTRH2, CXCL12, NQO1, SESN2, FN1, TUBB3, MAPK3, PIK3CB, FADD, COL13A1, ZBTB7A, LGALS3, VTN, MGAT5, EEF1A1, TNFRSF1A, CDH3, TPM1, ELANE, LPAR1, ITPRIP, ITGA3, OLFM3, PRDX4, RAF1, CD24, PLAT

Column: Table1.xlsx-Sheet1-Unnamed_14
Genes (65): AKT1, CASP3, UQCRC1, CFD, HSPB8, TNK2, MKNK2, TNFRSF19, XBP1, LPAR1, HACD2, EIF2S1, G6PC2, HSPA5, CTDSP2, TP53, CASP7, NFKB1, RYR2, UBE2U, MARK4, PI4KB, PLPP2, ADGRG1, TAAR9, MAPK8, PRKAG3, NT5C, PHB1, GPR153, MCU, MYLK, RGR, CCR4, CDK4, RYR1, DSTYK, TAAR5, PDCD5, RNF181, SSTR3, PEBP1, LCK, SSTR5, INSRR, CAMK2B, GPR15, ITPR3, DDIT3, PDCD6IP, ERN1, MAP2K2, PRKACG, ATP23, MAPK1, USP10, CASP4, ATF6, CASP9, CDKN3, CSF1, IGF1R, MAPK14, PRAG1, PPP3CA

Column: Table1.xlsx-Sheet1-Unnamed_15
Genes (7): RAC1, MET, PFKFB3, ARF6, MTOR, CSNK2A1, GIT1

Column: Table1.xlsx-Sheet1-Unnamed_16
Genes (9): ABI2, RPN1, CYFIP1, SLC3A2, BRK1, SLC7A11, WASF2, RAC1, NCKAP1

Column: Table3.xlsx-Sheet1-A_full_list_of_DEGs
Genes (1161): TICAM2, VGLL4, MOB3A, ENO3, SLC27A1, RHPN2, ATG10, NCAPD2, SYNJ2, PHLDB1, PLEKHM2, TBC1D2B, GNL3L, LRCH4, ANLN, SMARCC1, GADD45G, ICA1, SETDB2, TCEAL9, POMGNT1, LIN52, MSL3, PRR14, QPRT, WFS1, FARP1, SMN1, KCNN3, APOLD1, CHST6, CCP110, ARHGEF10, ARRB1, TXNIP, CDK2AP1, GSDMB, GSE1, CFI, GATD1, SLC48A1, SLC5A3, NFIB, CAPS, ITGA5, MRPL43, SERBP1, RPS9, JAKMIP3, PLCXD1, MRPL52, AHR, VAMP5, DDR1, MFSD11, NME3, KLKB1, FBXL7, NXNL1, SIX5, FNTB, CCL2, ENHO, BNIPL, TMEM44, NKX6-2, SDCCAG8, TJAP1, ZNF738, MYO10, ARHGEF6, TCF3, SP110, ARRDC4, SYNC, GOLIM4, LAS1L, MSRB1, PODN, CLK3, GAL3ST4, PCBP2, TP53INP1, TIMP1, SEMA6A, SOX18, TMEM216, SLC5A11, NSRP1, YES1, H2BC5, TMC6, NUDT16, SIGLEC6, SGK1, TSSC4, FOXJ2, TTC38, RHOC, MAFF, RDH5, CD68, P3H2, BBC3, LRRC14, ZNHIT6, KIAA1958, TMEM150A, CIAO1, HSPA2, MAP4, NECAP2, TMEM38B, TPCN2, SAP18, MST1, SERF2, ZRSR2, HHATL, HMGN5, RBM17, ASPSCR1, RHOJ, GSTM3, CCDC125, HP1BP3, MAPRE1, PPP1R26, OLIG1, UHRF1, NUP188, DPYSL3, KIF13B, U2AF2, SLC26A6, HDAC1, SLC7A5, CCDC149, FOXO1, MYOT, APLN, GLIPR2, AFF3, CARM1, ELAVL3, DGAT1, BAZ2B, EMX2, DLC1, ZNF621, DNHD1, WBP1, EIF2AK4, FAM53C, CDR2L, CLDN5, IER3, PIGQ, SPTBN1, METTL2B, MGAT1, SMO, NDE1, GGA2, LRRC32, MT1X, CEP295, ZFP36L1, ADAM22, THOC2, ZMIZ2, STAT5A, ADIPOR2, ZNF205, ANKRD18A, KIF1C, ATG16L2, S1PR3, AHNAK, RPS6KA1, LZTR1, TMBIM1, ZNF148, FGR, ZNF830, TLE1, ABRAXAS1, YRDC, RAF1, MFNG, PARVG, FAM167A, FGD3, NOTCH1, SLC6A12, THBS2, TMEM115, NSL1, CDC42BPA, OAS2, KANK2, PIP4K2B, AK1, MLKL, SCARA3, SYTL4, SNRNP70, VCAN, MTRF1L, TMT1B, TMEM74, GPIHBP1, ZSWIM8, ZFP14, GIMAP8, ITPRIPL2, DAAM2, ANTXR1, ZNF395, GPN2, WWC3, FYCO1, ANKRD35, PHGDH, SMG5, PLCD3, FGD5, PTPRD, TOGARAM2, HES6, EDN1, BMP8B, SPART, MVB12A, IRAK2, TNS1, UBA7, TSPAN18, RNF216, RIPOR3, RNASET2, PSMB8, TSPAN9, MYO9B, CPSF4, CASZ1, IKZF4, H2AJ, HSPB2, TBL1X, RGL3, MSRB3, LRP3, SAP30L, DSE, GAREM2, PDPR, SERPINA3, INTS9, HSD17B1, CDK11A, FAM107A, PRRX1, SASH1, RAMP1, BST2, PEX6, PALM2AKAP2, LEF1, SOX13, DMC1, ZNF672, VASH1, NEK6, COBLL1, RAB13, SFXN5, PTH1R, GRIN2C, ERGIC1, BAG3, MINDY1, RPL14, RBPJ, GRIA4, TRIB2, PLEKHO1, CRIP1, FES, LILRB3, ZC3H12C, INPPL1, ITGB2, CCDC137, PFKFB4, SLC39A1, WDR6, ITPR3, KIF27, OSBPL8, TMED1, VEZT, CEP164, MVB12B, ZBTB20, AKR1C3, SLC25A29, SCUBE2, PFKFB3, GJC2, YBX1, CHD7, IL18BP, IFT74, SUN2, CATSPER2, GCN1, GPT, SLC44A2, TDRD1, TMEM175, BAP1, SEC14L1, NDRG1, LIMS2, PPP1R15A, MT1F, FOXJ1, COL16A1, TXLNA, RAD54L2, PTGR2, ZNF467, NEU4, HAVCR2, ZNF512B, BAGE5, CSK, TOB2, PCED1A, DCXR, FAM107B, SPNS1, SMAD9, CNTN2, ZNF771, BCL6, DNALI1, PAQR8, TNK2, CSRNP1, PRSS53, CGN, ID3, DTWD2, PALM, MTIF2, RNF114, SYAP1, ZNF577, AIF1L, RINL, KIF5A, MEGF10, ZNF565, SEC63, HOMER3, HELZ2, ZSWIM7, HEATR6, NFKB1, NPEPL1, ZRANB1, TRAK2, H3-3B, UPK3BL1, PIGU, ARHGAP17, YAP1, FAM43A, MAP3K6, MYH9, BRD2, TIPE1, PHF19, NIBAN2, ZNF688, PALD1, ANTXR2, AGO2, HLA-DMB, ANKDD1A, CDC14A, TENT5A, ASCC2, MTTP, TAF1C, ACCS, TRIP10, CNP, SMAD6, METTL16, DNAJB6, TNS3, NEMP1, MIDN, KCNK12, SEMA6C, GJA4, PIRT, S100A4, STARD3, AIFM3, MT2A, FBL, ETS1, CBLB, DMWD, OSGIN1, PPP4R1, NFIA, AXL, ITGB1, RGMA, ZEB2, ATOSB, CFLAR, RGL2, ITSN1, IGDCC3, FOS, P2RX7, PPP2R3A, RBM33, CDAN1, ZHX3, PAPLN, ZC3H3, MUTYH, KIF1B, LTBR, CTDSP2, KLF15, PLXNB1, PREX1, IL4R, TENT4B, MYO18A, ACADVL, CCDC93, TPM3, WDR20, CSRP2, SIPA1, ZNF296, MTERF1, PABPC1L, LZIC, SPECC1L, LPAR4, SERPING1, SP1, KCTD7, MT1G, ANKRD40, ZNF773, KCNE4, GABPB2, TNFRSF1A, PAQR7, POGK, MYH3, PIEZO2, GLTP, PLIN5, PPP1R14B, SPEN, SLCO2B1, WASHC1, CHD8, PIK3R2, PPP1R14A, SLC4A11, CD82, ABTB1, GNL1, PIEZO1, ARRDC2, PTAR1, CEBPD, CUEDC1, IQCN, ZNF652, FBXW4, INPP5D, CTCFL, FASTK, LIME1, FZD7, ZNF526, DNAAF5, SNX22, MYOM1, SLC25A34, ROM1, ERMN, RNF135, VPS37B, RASGRP3, ACSBG1, MLXIPL, LAPTM5, LPP, SIRT2, PDGFRB, PI4KB, ZNF397, STK40, ARAP3, SPC24, KLK6, THBS3, TSPAN4, TMEM119, GAMT, STARD8, ATF4, TGFB1I1, TRIP6, PHKA2, BLZF1, GAS2L3, MT1A, CIB2, GRAMD1A, SH3TC1, EEF1D, PLEKHO2, SERTAD3, SPAG9, DDIT4, CIC, TTC14, ZNF786, HAUS2, DUSP1, WAS, MAP4K5, CLDND2, DOCK6, ETV6, MAPKAPK3, TTC31, ARID3B, RGS1, STK38, ZNF598, SERTAD1, ARHGAP9, DUSP8, BOP1, KAT2A, KAT2B, OLIG2, HSD17B7, RHBDF2, PDPN, CALD1, HLA-A, P3H4, GARRE1, DHRS3, SYNJ2BP, NOS3, FOXO4, EFEMP2, PKN2, NSMF, PPFIBP2, CLOCK, MAT2A, ACSS1, KATNIP, SOWAHC, PRDX6, MLLT6, KLF2, CRCP, HPR, NSUN5, NUPR1, VRK3, PROM2, PTPRU, CADM4, CCND3, WTIP, DDX27, TSPO, SLC2A1, NENF, LRP10, ZNF783, ATXN3, NR1H3, ARAP2, RING1, DGCR6L, KDSR, RAPGEF3, DOCK1, GAB2, TSPAN31, SLC15A3, S100A6, FBXO41, PLXDC2, RHBDF1, GALNT3, RAI14, GIMAP7, ZNF787, FLAD1, RAB11FIP4, SLC75A1, PPP4C, PLXNA3, ZBTB46, LHPP, ANGPT1, FLNC, SRRM2, NR2F1, VASN, RASSF2, NOL12, ZNF93, STK3, ZCWPW1, PCF11, RFTN2, PAPOLA, NFKBIZ, CDK6, MAP3K11, PLK5, FOXC1, AADAT, PPP1R3C, MS4A14, IRAK1BP1, EHD1, LRATD2, MYH11, COL20A1, KRTCAP2, STARD13, FGFRL1, SPP1, CLCN7, ACOT11, FRZB, PRKD1, CNKSR3, AUP1, RAB31, EML3, PLA1A, PDK4, TLE2, H2AC20, XAF1, SKIC2, BANP, OSBPL2, TRABD, SLC12A9, TRIM56, WWC1, SOX8, NAT9, LRP4, SCNN1D, RTKN, DNAJB12, TEAD2, CBS, WSCD1, GFAP, ISYNA1, KCNJ8, SPATA13, SREBF1, ATP13A1, LYL1, PHYHD1, MATK, CDKN1A, ACTA2, ANP32B, FAM3A, NACC2, ELF1, S100A10, ICAM2, PMPCA, ACSL1, ACSF2, UNC119, ZFP36, PHF21A, EZR, TOP3B, COBL, CD44, ZNF514, NINJ1, FZR1, LSM11, FXYD5, SART1, PALLD, NOTCH4, FTCD, PTDSS2, SMOX, COL7A1, ATF6B, ZNF462, PIGX, RGS11, C2CD4B, MTF2, CAVIN1, LSAMP, ITPRID2, KHNYN, MAP3K5, TUT7, NAPRT, ADORA2A, TYW3, QDPR, CSNK1G2, KCNJ10, CARD9, MRPS16, SALL2, HLA-DMA, ITGB8, LCP1, SFMBT2, TTC17, NKX2-2, RXRA, ZNF562, PRRG2, POU2F1, ZNF641, DDIT4L, HSPB1, GPX8, CGNL1, PLEKHH3, LMNB2, JMJD8, MBD4, HACD4, NUBPL, OSBPL7, ITGA10, FGD2, FCSK, UBXN2A, BRD10, ZNF14, TNFRSF10B, GATAD2A, JAG1, SLCO4A1, ZMYND15, C1QTNF5, SRGAP1, RASL12, SLC5A8, PLEKHB1, CUX1, GPT2, SIK1, PPP1R16B, CDK9, CCND1, ZNF511, ZCCHC24, YY1, CRYAB, RPLP1, PLSCR3, TRIM59, COX19, SLC16A3, HSP90AA1, CCN2, PLOD1, FRMD8, CHADL, JADE3, CENPB, MXD4, ACTN4, FMC1, ARHGAP4, LMOD3, HIRIP3, TMEM120A, S1PR5, ZNF827, SLC8B1, PCDHA1, TIMM22, ECHDC2, CRTC3, PLCG1, CTDSPL, SLC29A4, COLGALT1, LAMC1, FSTL3, PLEKHA4, AEBP1, EIF2B5, MIF4GD, SSTR2, TMEM79, PAN2, ZNF175, LLPH, BCAS1, ELK1, SLC25A10, PTBP1, RNF213, TP53I13, SLC16A9, SIL1, GPR4, HLA-E, MFGE8, PARP14, ABCB7, CEP290, DBI, ZNF860, ACTN1, C7, SF3A3, FZD9, P2RY11, ITPKB, MECOM, DISC1, RNF130, ACACB, P2RX6, CRISPLD2, CCDC102A, RAB11FIP3, C2CD2, FAM181B, RIN2, FANCB, PCDH17, ADARB2, CLDN15, PICK1, GEM, KIF5B, SYDE1, FOXD1, MOBP, CD63, ZDHHC1, IRX3, CMTR1, NOS1AP, SEMA3B, RND2, SLC6A9, BPTF, ID1, SLC1A7, MEPCE, ZNF223, PSD2, EHD2, HHIP, NBEAL2, SUCLG1, TAF13, TST, CCS, FANCE, DDAH2, ACBD7, GMPR, B3GLCT, RBM6, ACTL6A, MYBPH, POLR1B, GPRC5B, RAX2, ARAP1, ADA, ITGA8, LILRA2, B4GALT4, KRCC1, TNFRSF1B, TAX1BP3, TAP1, SHROOM4, LFNG, RFX2, ICA1L, APLNR, LDLR, ZBTB48, TMEM91, TMEM219, ZRANB2, TCF12, WASF2, SYT17, ZNF219, ESAM, TPD52L2, PLIN4, CLCA4, HEY2, LLGL1, APOC1, HERC5, NES, LSM14A, ARL2, TPM2, VRK2, PBXIP1, RIMKLB, CCBE1, LGALS3, TSPAN33, ITGB5, ARID4A, ENTR1, BRSK2, CSRP1, ZBED1, TOB1, BSDC1, KHSRP, SOX9, HSPA4, RPN2, SLC38A2, GADD45B, RASSF4, PPM1F, ZBTB43, TSPAN17, TAF6L, RALGDS, ASCL1, SHMT2, ROBO3, IQGAP1, HBP1, EVI5, BGN, SUGP2, ADCY4, CORO1C, STH, DUSP23, NOL8, ANGPT2, CHST12, LEMD2, SLC45A3, CETN3, CLIC1, SPR, VAT1, TMPRSS5, HSPB8, ITPRIP, GPR37L1, PIAS4, TGFBI, NCKAP1L, ERCC5, CDKN2AIP, ACKR3, PHF2, TJP2, KDM2A, SH3PXD2A, ALDH4A1, ISG20, FOXQ1, DBT, RASAL3, TTR, UBE2D2, PPP6R3, EEF2K, MCM7, PLXND1, CFAP74, EFHD1, HMBOX1, ALPP, CSPG4, NFKBIA, TJP1, LCAT, CERS2, PIP4K2A, PLAAT4, HEYL, TCAP, BBS4, MED22, NET1, PLCE1, FCAR, CYTH2, CSF1R, ADAMTS1, ALDH1L1, CEBPB, TMEM156, MSN, ARHGAP22, DENND5A, TBX2, ADAMTS9, VAMP3, MT1M, IGF2BP2, USP49, CNNM3, SEC61A1, EMP1, UPF2, LRP5, MBTD1, ID4, BCL6B, INHBB, CYP27A1, SLC44A1, TTC23, UPF3A, VEZF1, PSD4, ENAH, IRF1, TCEA3, TGFB3, STK36, FKBP5, COL6A1, PI16, JDP2, DENND4C, CXXC1, PLEKHG3, FAT1, UBQLN4, ZNF326, POLN, NT5C, GALNT15, BARD1, RP9, RARRES2, PACSIN3, RHOU, SUSD2, IFITM1, NGB, RHOQ, BMP7, PSMC4, NEK8, BBX, IFITM2, HEPACAM, SLC25A39, ZIC2, CLDND1, PPP1R16A, IFI27L2, ABCA1, IFITM3, LZTS3, TLR5, TF, SGF29, CARHSP1, TMEM106A, ZDHHC8, WDR97, FBXO5, IGFBP5, GSK3B, COASY, POLR2H, PPP1R1A, CDK19, CARS1, PRKX, SPACA6, GSDMD, NHERF1, UIMC1, CDK5RAP2, ZBTB42, TNIP1, CAPN3, SLC25A18, DDX39A, LAMA5, GYPC, RNF144A, CASC3, WHAMM, PLIN3, POU3F2, PHB1, CPSF1, ODAD3, GMEB2, ASAP3, HMGB2, RBM14, PRRT2, RRBP1, ING2, SLC25A51, AMT, ACSS3, TRMT1, TMEM145, HSPA1A, QRFPR, TUBGCP6, SETX, ARPP21
